Paper: PMC3702259 (part 2 of 2)
Gene lists read by software from the paper's tables and supplementary files (Rummagene). Names were converted to human gene symbols, whatever the organism studied; row order is not kept.

Column: supp_btt290_Supp_Tables.xlsx-S09-Predicted_Pval_0_05_Regulators_for_the_Glycine_Pathway
Caption: Supplementary Data
Genes (139): PKNOX2 HMGA2 SIRT3 ZNF215 PQBP1 HTATIP2 NR1I2 ZSCAN31 RUNX1T1 TBX5 HNF4A SMARCA4 POLR3C MYCL H2BC15 PDLIM4 KLF7 LHX3 DIP2C TBL1X PRDM5 DLX6 MCM4 TBR1 TAX1BP3 NONO NR2E1 PAX3 FOXA2 SUPT3H ELOA2 ONECUT1 HOXD10 NOCT HES2 TCF3 LMX1B MYT1 MED6 SSX3 WT1 NR1H4 MLLT3 PAX1 POU3F1 ENO1 NFATC3 DR1 ZNF451 PBXIP1 KHDRBS2 PRDM1 NEUROD4 SAP30BP KLF1 NEUROD6 CERS4 PIAS1 ESR1 MYBL1 NELFE ZNF407 YBX2 PER3 TCF20 HOXC5 ZNF394 NRL ZNF3 BARD1 HOXD3 PHOX2A MEOX1 ZNF257 SMARCE1 EZH2 NR1I3 PYGO1 SP110 ASB4 ELF3 RBMX KLF15 TRIB3 HIVEP2 ZNF8 LMO2 MRTFA ING1 E2F4 ASB9 DAB2 EVX1 HBP1 NR2F2 KLF12 JARID2 CIITA H2BC5 TRIM15 NEUROD2 SIRT4 TRIM31 PA2G4 YBX3 ZNF154 TIMELESS SS18L1 MIS18BP1 TEAD4 ESRRG PIAS2 E2F3 IVNS1ABP RUNX2 HOXA11 FLI1 TFCP2L1 PRDM16 ZNF91 NPM1 DNMT1 YEATS2 PRDM14 NHLH1 HAND1 TRPS1 TAF6L ZNF471 ING4 NKX3-1 ZNF277 ZFPM2 ID4 MED8 ZNF34 STAT2 CREBL2 DNMT3L

Column: supp_btt290_Supp_Tables.xlsx-S10-Predicted_Pval_0_05_Regulators_for_the_Butanote_Pathway
Caption: Supplementary Data
Genes (232): E2F4 MTF1 SOX2 VSX1 MAX ZNF184 MCM7 POLR2I NR1I3 MLXIPL JADE2 TP73 PIAS2 ZFP64 ESRRG TRPS1 NRL TRIM22 TOP2B RFC1 FOXN1 NFYB RERE TRIB3 ESR1 TBR1 PHF8 ECD HOXC10 LYL1 SNW1 TTF2 STAT2 H2BC21 NELFE PKNOX2 RBM7 KLF6 EYA3 TAF6L HNF4A DIP2C ZNF430 CSRP2 AFF1 PPARGC1A YTHDC1 CSDE1 PAPOLA NFATC3 SP100 RNF4 ZNF276 SETBP1 ASB9 MED4 MRTFB PARP1 ZNF22 DNMT3L WWTR1 PCBD1 ARID4B DLX4 SIRT4 SAP30BP MYBL1 KLF4 TRIP6 ZNF394 NCOA3 RXRB NMI TFCP2L1 NFKBIL1 NFKBIB ZNHIT3 KLF5 TBL1X ID4 SMAD2 E2F2 ZBTB32 KRABD4 TMF1 KLF15 ZNF91 REST IKBKG ILF3 SMARCE1 TSC22D3 HMGN4 CHD8 NFIB MYCN SSBP2 HIVEP2 BARD1 TFDP1 ZKSCAN1 POLR3K SP4 ING1 ZNF281 BMAL2 TBX10 POLR2H RUNX1 MDM4 FXR2 LHX1 HSF1 BAZ1A EGR4 NR3C1 WWP1 HMGB2 TP53 ZNF174 TBX21 TCF12 ZNF267 SF1 SP110 BNC1 CNOT8 TAF4B HHEX ZDHHC13 SNRPB JARID2 MYCL NKX3-1 ZNF410 DDX5 POLR3B YEATS2 EHF POLR1D SAP18 NR1H4 NCOA4 TFEB HOXC11 PHF7 PIAS1 DRAP1 POLR3C WBP11 XRCC5 NCOA2 FOXJ3 NEUROD2 ELF1 MAF SEC14L2 ZHX3 NELFCD MXD4 WT1 PHB2 DEK ATM ZSCAN31 HOXA9 TAX1BP3 ELOC RREB1 ZNF747 TEF HLF MYBBP1A IRF4 FLI1 PQBP1 SMARCA4 HOXA2 COIL YEATS4 PIR MEF2A ASCC1 NR1I2 ING4 TCF20 TLE3 NPM1 ZNF16 ZNF3 NFKB2 PSIP1 SMURF2 POLR2F APEX1 UPF1 DAB2 MATR3 APBB2 RBMX SERTAD3 PRDM14 PTTG1 ZNF180 FOXP3 YBX2 PAPOLG SS18L1 STAT5B DAZAP2 LIMD1 SNAPC5 TBC1D2B RNF141 SSX3 MCM4 IRF7 ZNF200 TCF7L2 FEV ZZZ3 NFYA TCF3 SIRT3 HR CTBP1 E2F1 ZNF302 GATA6 GATA1 TFPT RBM15

Column: supp_btt290_Supp_Tables.xlsx-S11-Predicted_Pval_0_05_Regulators_for_the_Fatty_Acid_Pathway
Caption: Supplementary Data
Genes (405): TCF12 MRTFA NFKBIL1 REXO4 UBN1 IGHMBP2 GTF2A2 HOXC8 NELFE DRAP1 ABL1 SAP18 MRTFB TAF11 POLR3C ZNF24 RBM15 SS18L1 CREB3 ZNF32 ZNF195 APEX1 BCL6 MBD3 NFATC3 NCOA2 NFYB RFC1 KMT2A PAPOLA SMURF2 RREB1 PQBP1 ZNF688 TCF4 SMARCA1 MLXIP SETBP1 SNRPD1 MED8 THRB ASCC1 ZNF500 ZNF140 ZNHIT3 RNF141 E2F4 HOXA11 FUBP3 SOX9 SCAND1 PIAS1 FOSL2 ZNF236 ECD NRL NR1I2 ASCC3 ATF6 SP110 POLR2G FHL2 NFKB2 ASB4 MEF2A CNOT7 ELF1 HEYL PDLIM1 TFCP2L1 TLE3 JMJD1C PIR ASCL3 TFPT OVOL2 ZBTB35 RBM7 TRIM22 FLI1 WWTR1 STAT4 TP53BP1 NFIC WDHD1 CREB1 H2BC5 ZNF281 PRDM1 TAF4B ZNF174 PCBD1 NFYC DLX4 CXXC1 SEC14L2 ID4 RNF4 SMAD3 TRIM5 DNMT3L CSRP2 PTMA GTF2B GABPA GTF3A BAZ1A SP100 RNF6 NFIB PSIP1 ZNF302 ZNF16 RORA MYCL ZNF274 POLR2I PRDM14 NR2F2 TCF7L2 MXI1 YBX1 NAB2 NHLH1 HMGA1 ONECUT2 PHF20 NOTCH2 GATAD1 CDX4 STAT3 EMX1 BZW1 ZNF410 POLR2E ZBTB11 DNMT1 WBP11 RAD54B E2F8 PNN TRIB3 ZNF200 PHB2 TOP2B TFEB SIRT3 MYNN LYL1 ANKRA2 PPARGC1A TRPS1 HOXC11 TFDP1 HOXB7 RARG NMI ETV1 MYOD1 EGR4 HDAC4 CNOT3 PHF7 EDF1 KLF15 STAT5B NFX1 ZNF395 SMARCA2 MED4 SIRT2 RUNX1T1 AFF1 HMG20A SMARCE1 MLLT10 ESRRG TCF20 ZNF747 TSC22D3 ZBTB32 KLF5 EIF2AK2 ZNF430 ZHX2 ESR1 CEBPB CTBP1 REST CRTC1 RFX2 RUNX1 CHD8 ING4 POLR2L C1D TBR1 TP53 BLZF1 DIP2C ZNF12 MAX NCOA3 ELF4 MXD3 H1-5 ZBTB18 HSF1 MEF2C KLF4 KLF6 PRDM4 ENO1 TRIP6 POLR3B ZNF394 DAB2 ZNF45 ZNF3 LIMD1 ZNF22 POLR1D CSDE1 NELFCD KRABD4 GCM1 MCM4 TAF6L TCF3 SERTAD3 ZFP36L1 MCM5 ZNF91 SCAF8 KAT6A MBD2 BUD31 MYT1 SUB1 BAZ2B TOB1 PTTG1 RBMX EZH2 HMGB2 SIRT4 SIM1 DBP IRF7 GMEB1 YEATS4 ZSCAN31 MTF2 TFAP4 POLR3K RERE SIRT7 TAF12 ZZZ3 POLR2C ZNF184 NEUROD4 ZNF277 ZDHHC6 NR1H4 YBX2 YEATS2 EMX2 ELOC SMAD2 NR2C1 SNW1 DR1 JUND ZKSCAN1 MYCN HLF ASB9 TRIM32 HR POLR2H NOCT MXD4 TRIP4 POLR1C ASCC2 MYCBP HOXA9 MYBL1 INTS12 NR1I3 ZBTB7A FMR1 SMARCA5 NFKBIB COPS2 RGS14 HAX1 TMF1 ILF3 PIAS2 MAZ PAX8 NCOA1 NELFA ZNF580 TLE5 ELF2 MAF ZHX3 SPDEF IFI16 RARA SNAPC5 HHEX HNF4A HTATIP2 SERTAD2 NFKBIA DAZAP2 GATA6 BIN1 COIL TRIM25 YTHDC1 CEBPZ ANKZF1 HES1 HDAC11 ZNF638 NR3C1 NEUROD6 SNAPC4 CEBPA GTF2F2 ZFP64 MCM7 KHDRBS2 CBFB EEF1A1 MLXIPL SMARCA4 LMX1B NAP1L2 H2BC21 MLX HMGN3 ZNF226 PAX3 TSC22D1 HSF2BP POLR3E BARD1 HDAC2 FUS THAP7 URI1 RBBP4 LHX3 NAB1 EHF HMGN4 SOX13 PMS1 XRCC5 JARID2 ZIM2 ING1 KLF13 EED ATM MATR3 WWP1 ANKRD49 IKBKB ZNF143 SNAPC1 ZNF276 NPM1 SUZ12 STAT2 TRIM15 LMO4 BCL11A E2F6 CERS4 GTF3C3 GTF3C1 ING2 HTATSF1 TRIM33 TAX1BP3 MITF PHF3 VGLL1 DEDD HMG20B NCOA4 NELFB LRRFIP1 TFE3 PHF21A ZDHHC13 SAP30BP NFE2L1

Column: supp_btt290_Supp_Tables.xlsx-S12-Predicted_Pval_0_05_Regulators_for_the_Arginine_and_Proline_Pathway
Caption: Supplementary Data
Genes (387): SETBP1 PITX1 KRABD4 ENO1 PAX3 BRCA1 MYCN BAZ1A RREB1 H1-10 TSC22D1 TAF9 KLF12 YBX3 TAF13 HIVEP2 SEC14L2 CTDSPL FEV HOXA2 PDCD11 KHDRBS2 PRDM14 HOXB13 DLX4 H2BC15 ST18 EED ELF2 TFDP1 ELOA2 H2BC21 THAP7 POLR2F ZDHHC13 DDX5 SMAD2 KHDRBS1 MBD2 SNAPC4 ZFPL1 YBX2 SMARCA1 FOSL1 GLI2 MXD4 SOX21 SP4 BUD31 CEBPB IRF4 ZNF394 NKX3-1 MCM4 TCF12 TRIM31 CREBL2 TEAD4 ETS2 GTF2A2 KHSRP DEK NSD2 POLR2C NPM1 PBX1 TCF3 SAP18 CSDE1 ATM TOP2B RFX2 MTF2 HR ZBTB32 SIRT3 MDM4 PAX8 TBX5 HMGN3 KLF5 IRF5 ELF3 TEF ZNF83 FOSL2 PRDM5 ZNF3 NR2E1 ELF4 TCF7L2 ZNF276 NEUROD2 TCF4 PAPOLB PBX3 TCF20 ARID5B EN2 NFKBIL1 ASCC1 ANKRA2 WT1 MTA2 EHMT2 POU3F1 ILF3 PRDM1 PYGO1 PNN RAX HMGA2 MAX FMR1 NFKBIA BRF1 GATA6 UPF1 DNMT3L CSDC2 CDX2 TULP3 BCL6 MXI1 TRIB3 SAP30BP DLX6 PDLIM4 ATF7 RUNX1 C1D BNC1 PKNOX2 NFATC1 OVOL2 NFYC POGK SUZ12 TBL1X MEF2A SIRT2 EGR4 INTS12 ZNF747 ABL1 TFDP3 RBBP4 YBX1 LMO1 EHF ZNF34 TLE3 LHX2 ZKSCAN1 CREM POLR3K LHX3 NEUROD1 BTG2 PAX4 ING1 SIM2 NR1I3 HNF4A ID2 APEX1 NAP1L2 HOXA6 HOXA9 NFE2L2 PRRX2 GFI1 FOXN1 REST TRPS1 ZNF267 CNOT8 MEF2C VGLL1 GTF2H1 NFIC TFPT TRIM22 ZNF44 HOXD3 ZNF24 NR4A2 SS18L1 POLR1D SOX10 TLE2 CHD1 HLF FOXA2 SRCAP TSC22D3 LMX1B TCEA2 TFEB PHB2 GCM1 ZHX3 YEATS2 SNAPC1 SP3 CBX7 HES2 NR2F2 PHOX2B ERG CTCF GTF2A1 SOX4 CDX1 TAF6L BCLAF1 SNAI2 STAT2 PAX7 PHTF1 FOXJ3 TFCP2L1 SMARCA5 ANKRD7 GBX2 PHOX2A ASB4 RERE AFF1 PITX3 HOXA3 DRAP1 POLR2H RBM7 OLIG2 SUPT3H ZNF16 LDB2 MED6 PAPOLG SMARCA4 MATR3 MLLT10 IRF7 MYOD1 LRRFIP1 PBXIP1 NKX2-8 CEBPZ HSF1 NOTCH2 HMGB2 TRIP6 NR2F6 SIX5 LMO2 SSBP2 ZNHIT3 STAT4 FLI1 VSX1 ZSCAN31 HMGN2 ESR1 KLF15 TCEAL1 RBMX HDAC2 TBR1 CHD2 ZNF22 RBM15 MYF6 SNAPC5 DNMT1 WBP11 IRF6 MYCL DIP2C SUB1 PHF8 TP53 HOXD10 HHEX NR1I2 E2F1 CBFB ID4 PAPOLA ING4 PTMA ZNF407 ZNF219 CEBPA ZNF580 CERS4 ZFP64 SIRT4 ZNF215 TAX1BP3 VDR FOXH1 ZNF154 NR0B1 PPARD SSX5 SERTAD3 HOXB7 PIAS2 ONECUT2 ZNF423 NMI ZNF410 ZIM2 ZHX2 CBX6 SPDEF PCBD1 EDF1 NAB2 HBP1 NFIB ZNF174 NEUROD4 POLR1C ZNF451 CAVIN1 RUNX2 TRIM33 ZNF589 TMF1 CEBPD NCOA4 BARD1 DAB2 ATF4 POLR2D MRTFA CSRP3 YTHDC1 HOXB1 STAT3 NELFCD SFPQ THRAP3 POU3F3 JARID2 ZNF331 RUNX1T1 PRP4K TBX3 TIMELESS SOX2 NR1H4 LZTS1 ESRRG UBP1 DBP TBC1D2B SMARCE1 MAF TBX10 ZFP36L1 NR2E3 PRDM13 PPARGC1A ESR2 CITED2 BAZ2B MEOX1 LMO3 IFI16 HOXD9 ZNF638 NFAT5 POLR3C SSX3 ZNF91 ATF5 SP110 ASB9 MYBL1 RNF141 TRIM15 SOX9 ZNF8 BZW1

Column: supp_btt290_Supp_Tables.xlsx-S13-Predicted_Pval_0_05_Regulators_for_the_Leucine_Pathway
Caption: Supplementary Data
Genes (458): ZNF276 PIR ASCL1 POGK SCML1 HDAC2 SSBP2 TSC22D3 MYCBP TP53 CREG1 ELOC PAPOLG GMEB1 NR1I2 MAX CNOT8 GATA6 HEYL MRTFB ARHGAP35 FLI1 ZFP36L1 TP53BP1 NFRKB FOSL1 SMARCA5 BZW1 KLF5 ATRX BUD31 MDM4 MYCN HTATSF1 TRIP4 HMGN4 MTA1 DRAP1 PROP1 NSD2 MLXIP BMAL2 RFC1 SF1 MYBL1 HTATIP2 ADNP PHF3 TAF6L PTTG1 ZKSCAN1 NMI AFF1 RUNX1T1 COIL USF2 IFI16 POLR2F RREB1 ZBTB39 NELFA TARBP2 KAT6B ZNF226 ZNF200 HES1 ZBTB1 BRD8 EMX1 PRDM1 SMARCA2 SIRT1 KRABD4 IKBKB POLR2E TAF4 NR1I3 SPDEF SIRT7 THRB SOX15 MSC RBM7 PIAS1 ZDHHC13 HDAC4 ING4 E2F4 BLZF1 PARP1 ZNF638 POLR1D LMO4 HOXA9 TFCP2L1 CBFB ZNF34 CIC TCF15 NFX1 JARID2 MTF2 FUBP3 E2F3 TBX6 POLR2G BRD7 ZNF593 SP100 ZDHHC6 SAP18 NKX2-8 BCLAF1 RARA TFE3 ZNF205 BTG1 ZNF302 ZNF281 LMO3 RNF6 STAT4 NFATC1 PDLIM1 PQBP1 FOSL2 CTBP1 ZNF12 TRIM24 TFAP4 AR ZNF395 WWTR1 ZNF747 POLR3B LYL1 COPS5 MATR3 HMGB2 PPARA TRIB3 TOP2B YBX2 PCBD1 ZNF500 TCF20 TFPT NFYB PRDM10 PDLIM4 NPAS2 NAB2 DBP NAP1L2 HOXA11 NFKBIL1 TBC1D2B ELF3 ZHX3 HMGB3 ELF2 SMURF2 YEATS4 MXD3 TCF3 HMGA1 NR5A2 NCOA1 NEUROG3 MCM4 HMGN3 PSIP1 DNMT1 SAP30BP HOXD13 TCF12 HIVEP2 ZNF473 NCOA4 HMG20B CBX4 POLR1C POLR2H HOXD3 ZNF24 RBM15 TRIP6 NELFE MEF2C ETV4 TAX1BP3 GCM1 NR2F6 ZNF236 NCOA2 NCOR2 ECD FUS PRDM14 POLR3K TAF9 INTS12 REST RFXANK CSDE1 GATAD2A IRF7 DAB2 TBPL1 TMF1 MRTFA ZBTB38 HOXB7 HOXB9 NFYC PAX6 ILF3 BCL6 TCF7L2 SIRT3 NHLH2 SS18L1 ZFPL1 TBL1X CTCF PNN TCEA1 MLX ASB9 NFKB2 POLR2I SIX3 JADE1 ATM ESR1 TFEC ZNF3 TTF2 HSF2 KAT6A FHL2 HMG20A ZNHIT3 MAF ELF1 CREBL2 YTHDC1 NFIC SNAPC5 PHOX2A RORA RYBP MBD3 GTF3C2 REXO4 MCM7 HHEX GTF2H4 TRIM33 APEX1 NFE2L1 OLIG2 STAT3 RNF4 SAP30 PMS1 SMARCA1 SUB1 SIRT4 RERE CREBBP WWP1 YEATS2 SEC14L2 HOXB8 TLE3 STAT5B PHF21A CSRP2 IGHMBP2 TEF NFYA CEBPB ZBTB20 MBD2 ZNF23 GTF2F2 NR1H4 DR1 ZNF16 TULP3 ZBTB35 EED NFKBIB TBX5 ING2 ZNF14 SATB1 TRPS1 ZNF184 FXR1 E2F6 NCOA3 PHB2 GATA3 ZHX2 NPM1 ZBTB7A NFATC3 ZNF22 PBXIP1 APBB2 MAZ WBP11 HOXC8 KLF6 NRL RELA HDAC11 ZZZ3 PBX1 MYCL ZNF45 KLF13 SP110 HOXC10 SPI1 TRIM32 ELOA POLR3C MED4 PPARGC1A TFEB ZFP64 IKBKG ZIM2 ASCL3 TAF11 ZBTB32 MED6 SNW1 DEK SUZ12 PAPOLA EMX2 SNAI2 LIMD1 SETBP1 DLX4 PHF7 CREB1 JMJD1C ZNF264 ZNF282 ING1 GTF3A HSF1 HLF IVNS1ABP RARG ASCC1 RARB H2BC21 ZSCAN31 H1-5 LHX1 NOTCH2 ZNF410 DNMT3L RXRB TCF4 ZNF140 HNF4A NR2C1 ESRRG PHF20 PRP4K TBX10 MTF1 SMAD2 TRIM15 ZNF394 PURA EZH2 C1D SMARCA4 RBBP4 RAD54B MBD1 NR3C1 MYNN MEF2A SERTAD2 OVOL2 TLE5 SNAI1 PAX8 RNF141 NFIB BARD1 IRF5 ZNF91 SIRT2 TBR1 HBP1 HR EEF1A1 FMR1 RUNX1 RBMX DIP2C ZNF143 GTF2A2 ENO1 URI1 ZNF277 ELF4 COPS2 STAT2 MCM5 KMT2A MXD4 MYOD1 ZNF266 NPAS3 TSC22D1 HOXA10 EIF2AK2 ZNF430 RBL2 DAZAP2 POLR2D KLF4 GTF2B SNRPD1 JADE2 BAZ1A TWIST1 NELFCD TEAD4 TFDP1 SERTAD3 TBC1D22A PIAS2 SMARCE1 NPAS1 EHF ZBTB18 ZNF174 ID4 XRCC5 NKX3-1 CHD8 HDAC1 TRIM22 RFX2 DDB1 SOX9

Column: supp_btt290_Supp_Tables.xlsx-S14-Predicted_Pval_0_05_Regulators_for_the_Lysine_degradetion_Pathway
Caption: Supplementary Data
Genes (213): EIF5B RBBP4 HMGA2 INTS12 TAF6L NR1I3 EEF1A1 ZNF747 SERTAD3 NFYC PHF7 HOXC11 CREG1 HMGN3 ZHX2 CBX4 BCL3 ZNF3 NCOA1 NRL SMARCA5 IRF3 TFDP1 SNAI2 RFC1 SF1 HSBP1 TCF20 MAF SAP18 C1D MXI1 CSRP2 MED6 DAZAP2 NR1H4 ZFPL1 DRAP1 NR2C1 ZNF174 COIL GTF2A2 KLF4 ASCC1 ENO1 TRPS1 SNAPC5 SETBP1 PQBP1 HES2 HHEX TCF7L2 TSC22D3 MYBBP1A ZNF34 FOXJ3 ING1 HBP1 YEATS2 MAFK PSIP1 FOXA2 SNAPC1 STAT2 KLF6 RBM15 MLXIP NMI NPM1 NOTCH2 TLE3 POLR2E POLR1C RBM7 TFCP2L1 DNMT3L TFEB CBX7 STAT5B ZZZ3 ZNHIT3 GATAD1 NPAS2 KRABD4 ZNF267 ZNF282 SIRT4 SP100 TCEA1 TFCP2 JARID2 ZNF268 ZHX3 POLR3B MBD2 HLF DNMT1 CHD8 EZH2 IFI16 CBFB TCF4 JADE3 TEAD4 MBD1 ZNF276 MED8 NPAS3 YEATS4 NFATC1 RGS14 PHB2 ZNF451 RREB1 ZNF184 SNRPD1 NEUROD2 NR0B2 MDM4 SMARCE1 POLR3K ELF2 NONO SAFB ATF2 HNF4A RFX2 TRIM15 NFKBIL1 PCBD1 ESRRG IRF7 CTBP1 ZNF12 WWP1 BTG2 NR1I2 WWTR1 ZNF394 MAX E2F3 TRIM22 SOX13 TBC1D22A BCL6 POLR3C ILF3 SAP30BP MAZ HOXA9 MEF2C POLR2I ESR1 ECD STAT4 HOXB7 TOP2B MCM4 SIRT3 SERTAD2 HSF1 REL ZNF44 MCM7 TP53 YBX2 MBD3 MATR3 NFIB NR3C1 PHF21A HSF2 NCOA4 KAT6A PURA ZKSCAN1 ZNF589 DIP2C HMG20A RBMX ZNF430 ZBTB7A ZFP64 NFKBIB ZNF22 FLI1 ASB9 CREB1 TRIM32 ID4 ZNF142 HSF4 MXD4 SEC14L2 DAB2 HMGA1 FOSL2 RNF141 PPARGC1A CSDE1 TLE2 SMARCA4 NFKB2 HMG20B NELFCD POLR2F SP110 MYCN ZNF200 SPDEF ZBTB35 MED4 ZSCAN31

Column: supp_btt290_Supp_Tables.xlsx-S15-Predicted_Pval_0_05_Regulators_for_the_Propanote_Pathway
Caption: Supplementary Data
Genes (299): SETBP1 HMG20B PDLIM4 FOXD3 PBXIP1 ZNF302 AFF1 TRIM22 CHD4 CTNNBL1 MBD3 NCOR2 HMGN4 MED4 NFIC FOXJ2 HMG20A ESRRG DAZAP2 EED STAT4 NPAS3 POLR2F DEK HSF2 FOXM1 TOPORS SPDEF IKBKB ZNF236 ZNF140 XRCC5 RFC1 TRIB3 ZNF277 LRRFIP1 REST TAF6L BZW1 TIMELESS NFKB2 NELFCD FXR1 TFEB PIR VSX1 EEF1A1 MATR3 JARID2 MXD4 FUBP3 RREB1 STAT1 HLF ZZZ3 SNAPC5 YEATS4 ING4 MYNN NRL MEF2A URI1 CSDE1 SNAPC4 YTHDC1 TLE5 STAT2 MCM2 PHF21A DRAP1 SIRT3 TFDP1 PHOX2A TLE3 PLAGL2 SIRT4 STAT5B KLF3 EGR4 HMGA1 PHTF1 OLIG2 SP110 TFAP4 IFI16 ZNF394 TCF12 DAB2 RYBP POLR2E RBBP7 SNAI1 SNW1 ID4 TRPS1 SP100 EGR1 FOSL1 ZFP64 ZNF638 ZNF174 KRABD4 CREG1 ASCC3 SMAD2 RUVBL2 TBX2 ZNF45 ARHGAP35 MAX PTTG1 FLI1 HNF4A BMAL2 JMJD1C IKBKG C1D TEF ZNF34 TAX1BP3 NR1H4 KAT6A HSF1 KMT2A NFIB GATA6 SAP30BP MYCN KLF5 CBFB HHEX TSC22D1 CNOT8 NKX2-5 NCOA4 APBB2 RNF141 HOXA9 ZNF180 TLE2 ASCC1 NR1I2 ZDHHC6 ZBTB18 ZBTB32 ING1 NAP1L2 ZNF3 H2BC21 TCF7L2 CREBL2 SEC14L2 DIP2C E2F4 CEBPB NPM1 MYBL1 CDX2 PIAS1 POLR2H YEATS2 ARID3A PAX8 MCM4 NCOA2 BUD31 TOP2B CSRP2 SMARCA5 APEX1 DBP SMARCE1 NFYB ZNF184 TRIM15 POLR2I PARN SSX3 PAPOLA YBX2 WWP1 SNAI2 PQBP1 TAF11 ELF2 BRD8 TMF1 FOXH1 SF1 TBL1X ZKSCAN1 TRIP4 ECD ELF4 ASB9 ZNF91 SERTAD2 RFX2 NFE2L1 SAP18 PHB2 HTATSF1 PTMA STAT3 ESR1 FUS BAZ1A ZNF22 PHF7 HMGB2 TBR1 ZNF23 ZNF24 CBX4 ZHX2 ZNF281 TCF3 ELF1 TSC22D3 POLR2G ILF3 ZNF200 MAFG ASXL1 RBM7 ZNF16 ZNF276 SMARCA4 NR3C1 PROP1 RUNX1 TFAP2B MAF TFCP2L1 RARA ZHX3 IRF7 ZSCAN31 PPARGC1A NFATC3 GMEB1 POLR3B NR1I3 RBMX ZNF12 IRF6 COPS2 DNMT3L NR3C2 COIL CHD8 MYCBP MCM7 COPS5 SCAND1 CREBBP MRTFA NMI TCEA1 CNOT3 ZNF14 SUB1 TCF20 PCBD1 ZNF500 ZBTB7B ZBTB35 ZNF226 HDAC2 POLR1C POLR3C ZBTB11 NFKBIL1 MRTFB SMARCA1 RBL2 RORA NR2C1 ZNF589 TFPT RBM15 ZNHIT3 USF2 GTF3A JADE2 TAF4 ZNF580 ZNF143 MBD2 LIMD1 TTF2 PSIP1 TBX10 KLF4 MEF2C DNMT1 BCL6 MYCL CTCF

Column: supp_btt290_Supp_Tables.xlsx-S16-Predicted_Pval_0_05_Regulators_for_the_Glycan_Pathway
Caption: Supplementary Data
Genes (29): MEF2A ZNF22 POLR2G ZNF423 ZNF12 ZFPM2 TRIM22 NDN NFIB PIR SNAI2 ZNF91 KRABD4 SMARCE1 ZDHHC7 PQBP1 HMGN3 NMI ZSCAN31 ZNF32 YBX2 SMARCA1 IFI16 NFE2L1 PHF7 MBD1 SETBP1 TFE3 PURA

Column: supp_btt290_Supp_Tables.xlsx-S17-Predicted_Pval_0_05_Regulators_for_the_Purine_Pathway
Caption: Supplementary Data
Genes (19): PIR KRABD4 SMARCE1 ZDHHC7 TRIM22 TFE3 NMI SNAI2 PQBP1 PHF7 SMARCA1 SETBP1 ZNF423 ZNF12 YBX2 NFE2L1 MEF2A ZFPM2 HMGN3

Column: btt290.nxml--Symbol
Caption: **Table 1**  Transcription Factors identificationNR1H4ESRRGTRPS1NR1I3HNF4AZNF394TBR1DAB2DIP2CTRIM15ASB9YEATS2SIRT4
Genes (13): NR1H4 NR1I3 SIRT4 YEATS2 TBR1 ASB9 DAB2 TRPS1 HNF4A ZNF394 TRIM15 DIP2C ESRRG
